Paper: PMC3728068
Gene lists read by software from the paper's tables and supplementary files (Rummagene). Names were converted to human gene symbols, whatever the organism studied; row order is not kept.

Column: 1471-2164-14-508-S3.xlsx-Sheet1-Additional_file_3_Comparison_of_IL6-correlated_genes_in_serous_and_LMP_EOCs_in_data_set_I
Caption: significance level in data set I. Among the above identified advanced-stage EOCs IL6-correlated genes, **3**  Additional file 3Table reporting IL6-correlated genes in serous advanced stage and LMP EOCs from data set I  Click here for file
Genes (39): CCN1, KLF2, NAMPT, SOD2, GADD45B, PPP1R15A, NR4A1, RGS2, CXCL8, FPR1, MCL1, FOSB, NR4A3, SOCS3, CCL3, CXCL2, DUSP5, KLF4, DUSP1, C5AR1, EGR3, TNFAIP3, FOS, GEM, ATF3, RHOB, EGR1, G0S2, SLC2A3, ZFP36, IL1B, KLF6, THBD, IL6, SERPINE1, CEBPD, HBEGF, IER3, EGR2

Column: 1471-2164-14-508.nxml--Gene_symbol; 1471-2164-14-508-S5.xlsx-GENES_COMMON_TO_4-Additional_file_5_IL6-correlated_genes_included_in_each_the_gene_sets_selected_by_GSEA; 1471-2164-14-508-S1.xlsx-Sheet1-Additional_file_1a_Selected_probe_sets_for_each_platform; 1471-2164-14-508-S1.xlsx-Sheet2-Unnamed_0
Caption: Pearson’s correlation analysis of seven data sets containing the expression profiles of 1**2**  Biological functions of the IL6-correlated genesIL6CXCL2HBEGFSERPINE1DUSP1ZFP36IER3FOSBNR4A1SOCS3EGR2EGR3SLC2A3MMP19KLF4ATF3RGS2EGR1SOD2CYR61IL8DUSP5GADD45BTNFAIP3FPR1CCL3GFPT2NAMPTNR4A3GEMFOSPPP1R15ACEBPDTHBDKLF6RHOBKLF2IL1BG0S2C5AR1MCL1
Genes (41): THBD, EGR1, CXCL2, DUSP5, PPP1R15A, IL1B, GEM, DUSP1, FOS, EGR3, ATF3, NR4A1, SLC2A3, CCN1, SOD2, ZFP36, TNFAIP3, SERPINE1, FPR1, FOSB, CCL3, KLF6, RGS2, MCL1, NR4A3, NAMPT, GADD45B, RHOB, C5AR1, IL6, KLF2, HBEGF, G0S2, GFPT2, SOCS3, MMP19, IER3, CXCL8, EGR2, CEBPD, KLF4

Column: 1471-2164-14-508-S1.xlsx-Sheet2-Unnamed_4; 1471-2164-14-508-S1.xlsx-Sheet2-Unnamed_11; 1471-2164-14-508-S1.xlsx-Sheet2-Unnamed_20
Caption: Pearson’s correlation analysis of seven data sets containing the expression profiles of **1**  Additional file 1Table containing: a. Selected probe sets for each platform; b. IL6-correlated genes in serous high malignant EOCs  Click here for file
Genes (40): IL1B, CXCL8, HBEGF, C5AR1, KLF6, NR4A3, NR4A1, ATF3, GEM, THBD, KLF2, MMP19, GFPT2, DUSP1, CCN1, SOD2, ZFP36, FPR1, EGR1, RHOB, EGR3, GADD45B, SOCS3, CXCL2, CEBPD, NAMPT, DUSP5, RGS2, IER3, MCL1, SERPINE1, EGR2, TNFAIP3, SLC2A3, G0S2, IL6, FOSB, PPP1R15A, FOS, KLF4

Column: 1471-2164-14-508-S1.xlsx-Sheet2-Unnamed_25
Genes (40): NR4A3, THBD, KLF2, CXCL8, FOS, KLF6, SERPINE1, EGR1, EGR2, SOD2, DUSP1, MMP19, MCL1, GFPT2, IL6, ZFP36, G0S2, CCN1, TNFAIP3, SOCS3, ATF3, CXCL2, IL1B, EGR3, GADD45B, FPR1, RHOB, SLC2A3, DUSP5, RGS2, KLF4, FOSB, IER3, C5AR1, PPP1R15A, NR4A1, HBEGF, CCL3, GEM, CEBPD
